Paper: PMC7357377
Gene lists read by software from the paper's tables and supplementary files (Rummagene). Names were converted to human gene symbols, whatever the organism studied; row order is not kept.

Column: 2590-7379-bio-40-01-72.nxml--DMEM_F12_CM
Caption: we observed the reduction of the expression of MSC proteins (p<0.0001) (figure 4 A,C,E) (**table 3**)  Expression of protein markers for human olfactory mucosa MSCsMSCCD29CD73CD90HBCCD54Ensheathing cellsNestinGFAP
Genes (6): THY1, GFAP, NT5E, ICAM1, MSC, ITGB1
